Paper: PMC10799942
Gene lists read by software from the paper's tables and supplementary files (Rummagene). Names were converted to human gene symbols, whatever the organism studied; row order is not kept.

Column: 41598_2024_52357_MOESM3_ESM.xlsx-Sheet1-Supplemental_table_3_Candidate_genes_within_the_deletion_region_at_20p12_3p12_1
Genes (6): MKKS, NDUFAF5, PLCB1, PLCB4, SNAP25, TASP1
